Paper: PMC2688209
Gene lists read by software from the paper's tables and supplementary files (Rummagene). Names were converted to human gene symbols, whatever the organism studied; row order is not kept.

Column: ar2678-S1.doc-0-Genes_down-regulated_at_T12_1
Caption: on global gene expression profiles of synovial biopsies that were harvested at T0 and T**1**  Additional file 1A table listing the genes differentially expressed between T0 and T12 in the synovium of adalimumab-treated RA patients. Microarray data were analyzed on TMEV 4.0 after elimination of the genes with a flag absent in more than half the samples and selection of the 8,000 genes that displayed the widest inter-individual variations. In all patients, 254 genes were found to display significant differences in expression between T0 and T12 using Student's t-tests. Fold changes are the ratio between mean expression at T0 above mean expression at T12  Click here for file
Genes (176): ACAP1 ACSL4 ADAM28 ADAMTSL1 AFDN AGFG1 AHNAK2 AKAP12 ALDH1A3 APAF1 ARHGAP24 ARHGEF7 B3GAT2 BCL11A BIRC3 BMP1 BRIP1 C1GALT1 C1QTNF3 C5orf15 CACNA2D4 CARMIL1 CASS4 CCNL1 CD180 CDCA7 CENPA CFB COCH CSAD CTLA4 CTSH CTTN CYP1B1 CYTH4 DAAM1 DAPP1 DCAF8 DCANP1 DCBLD2 DCN DDR2 DEF6 DGKQ DIO2 DOCK10 DOK1 DYNC1I2 EIF4B EIF5A EMSY EPM2AIP1 ERLEC1 ETV7 EXOC7 EXOSC9 EZH2 FAXDC2 FCN1 FKBP10 FKBP11 FLNC FNBP1 G3BP1 GBP5 GNG12 H2AC18 H2AC6 HBS1L HELLS HLA-C HLA-F HLA-G HMMR HNRNPD HOXA10 HSPA6 IL16 IL21R INPP5D ITGAL JAK2 JAK3 KLF9 KLHL5 LAT LBR LCP2 LEFTY2 LTB MELK MGA MLIP MOV10 MRC2 MSC MSI2 MYCN NAP1L1 NELL2 NFKB2 NHSL1 NLRC3 NLRP1 NREP NUF2 NUP210 NUSAP1 ORC6 P4HB PASK PBX2 PCF11 PDGFA PDZRN4 PGF PGK1 PHF21A PIEZO2 PIGW PLEKHM1 PLEKHO1 PLSCR4 PPP1R16B PPP3CA PRC1 PRDM1 PRKCB PRUNE2 PSME2 PSRC1 PTPRD R3HDM4 RACGAP1 RASA4 RASGEF1A RASSF4 RBMS3 RCN3 REEP1 RNF213 RPL18A RPS14 RREB1 SBNO2 SCAMP1 SCO2 SDF2L1 SGCD SIPA1 SIRPB2 SORL1 SPAG5 SPOCK2 STAB1 STEAP2 SUGP2 SULF1 TACC3 TC2N TK2 TLE4 TMEM259 TNFRSF1B TOB1 TRAF3IP3 TSHZ2 TTK TUBA4A UBE2H USP25 USP7 VAMP1 WASL YWHAE ZBTB16
